Paper: PMC8821149
Gene lists read by software from the paper's tables and supplementary files (Rummagene). Names were converted to human gene symbols, whatever the organism studied; row order is not kept.

Column: fmed-08-734643.nxml--Unnamed_0
Caption: ENSG00000258870ENSG00000142208ENSG00000168036ENST00000644760ENSG00000163735ENSG00000169429ENSG00000146648ENSCING00000007067ENSG00000106462ENSG00000129514ENSG00000136244ENSG00000096968ENSG00000251562ENSG00000100030ENSG00000087245ENSG00000100985ENSG00000198793ENSG00000121879ENSG00000096717ENSG00000124216ENSG00000096063ENSG00000148737ENSG00000105329ENSG00000112715ENSG00000105989ENSG00000148516
Genes (19): AKT1, CXCL5, CXCL8, EGFR, EZH2, FOXA1, IL6, JAK2, KDR, MAPK3, MMP2, MMP9, MTOR, SIRT1, SMARCA4, SNAI1, SRPK1, TCF7L2, ZEB1

Column: fmed-08-734643.nxml--Unnamed_2
Genes (22): AKT1, CTNNB1, CXCL5, CXCL8, EGFR, EZH2, FOXA1, IL6, JAK2, MAPK1, MMP2, MMP9, MTOR, PIK3CA, SIRT1, SNAI1, SRPK1, TCF7L2, TGFB1, VEGFA, WNT2, ZEB1
